Paper: PMC9361349
Gene lists read by software from the paper's tables and supplementary files (Rummagene). Names were converted to human gene symbols, whatever the organism studied; row order is not kept.

Column: Table_3.xlsx-Sheet1-Unnamed_1
Caption: POLE4, GTF2H1, and AK1 were identified as predictive indicators for patients with SKCM ( **Supplementary Table 3**)  Click here for additional data file
Genes (12): AK1 CMPK2 COX17 GTF2H1 HCLS1 LIG1 NME1 PDE4B POLE4 POLR2A SNAPC5 TYMS
